Paper: PMC11956486
Gene lists read by software from the paper's tables and supplementary files (Rummagene). Names were converted to human gene symbols, whatever the organism studied; row order is not kept.

Column: 42494_2025_Article_206.nxml-Table_2-Sites; 42494_2025_Article_206.nxml-Table_3-Sites; 42494_2025_Article_206.nxml-Table_4-Sites; 42494_2025_Article_206.nxml-Table_5-β_relative_power; 42494_2025_206_MOESM1_ESM.docx-0-Table_S1_δ_absolute_power_of_each_site_1012; and 20 more
Genes (9): F7 SLC25A5 F8 C3 F3 C4A SLC10A4 CD1A CD4
